Paper: PMC10360345
Source: Rummagene, which extracts columns of genes from supplementary tables. Genes are given as human symbols even where the study used another organism, and not in the table's order.

Column: 12864_2023_9519_MOESM4_ESM.xlsx-GO_terms_of_13_selected_modules-Unnamed_3
Caption: modules. In addition, the term of translation is unique to the blue module (Table. **S4**)  Supplementary Material 4: Table. S4 The common and unique GO items between modules
Genes (18): ACTA1, AKAP13, ATP2A1, ATP2C1, CACNA1A, CDKL5, CLCF1, CSH1, CYP1A2, FYN, MIA3, PRKX, RNF8, ROM1, SGCE, SPATA2, TF, WWTR1

Column: 12864_2023_9519_MOESM3_ESM.xlsx-Sheet1-Table_S3_The_relationship_between_gene_and_module; 12864_2023_9519_MOESM1_ESM.xlsx-278DEGs-Table_S1_278_differentially_expressed_genes
Caption: 7. Therefore, 41 modules were obtained, ranging in size from 3 ~ 24 (Table. **S3**)  Supplementary Material 3: Table. S3 The relationship between gene and module
Genes (264): ACTA1, ACTA2, ADAM10, ADAM11, ADAM23, ADD3, ADGRL1, ADO, AKAP13, AKIRIN1, ALLC, ALOX5, AMOT, ANGPTL7, ANGPTL8, AP3D1, APBB2, APC, APOBEC2, AQP3, ARHGAP12, ARHGEF10, ARL17A, ATF6, ATP2A1, ATP2C1, ATP6V0E1, ATRN, ATRX, AVEN, AVL9, BCKDHB, BLTP2, BMP10, BST2, CABYR, CACNA1A, CC2D1A, CCKBR, CCN4, CCT8, CD207, CD22, CD58, CD80, CD99, CDC6, CDH19, CDKL5, CEMIP2, CETP, CIITA, CLCF1, CLCN3, CLDN18, CLDN4, CNOT1, COBL, COL3A1, COL5A1, COLGALT2, COPA, COQ7, COX16, CPQ, CRH, CSH1, CSN3, CXCL13, CXCR5, CYB561, CYP1A2, CYP2D6, DCAF4, DDX11, DDX3Y, DEFA1, DEPP1, DGCR8, DGKD, DGKQ, DHRS1, DISC1, DRC8, DUSP4, EIF1AX, EIF1AY, ERMAP, ETV6, EVI5, FABP7, FAIM2, FBXO31, FBXO38, FETUB, FOXD3, FYN, G0S2, GADD45A, GALC, GAS7, GGH, GNAI1, GPATCH8, GPER1, GPR88, GRM6, GTF2F1, H1-0, H1-3, H2AC18, H2BC5, H3-4, H3C1, HIPK3, HNRNPU, HOXD9, HSPA2, HTATSF1, IAPP, ID1, IGH, IGSF1, IL19, INPP4A, INSL6, JADE3, JHY, KCNJ4, KDM5D, KDM6A, KIAA0040, KPNB1, KRT3, LDAF1, LGR4, LIME1, LIPT1, LNPEP, LPAR1, LTB4R, MAFK, MAP3K5, MBD4, MBNL2, MIA3, MIEF1, MMP27, MPO, MT1G, MT1X, MTSS1, NAALAD2, NAP1L1, NCOR1, NKX2-8, NLGN4Y, NR0B1, NUPR1, OGG1, OMD, OXSR1, P2RX7, PALM2AKAP2, PDZD8, PEX16, PGAM2, PIGN, PMP22, PNPO, POGK, POMZP3, PON2, POT1, POU5F1B, PPARA, PPFIBP2, PPIL6, PRKX, PRND, PSD3, PSMD1, PTN, PTPRD, PTPRZ1, RAB6B, RALB, RBMS3, RCL1, RGPD5, RNASE2, RNF13, RNF24, RNF8, ROM1, RPS4Y1, SCN8A, SEPTIN10, SERINC5, SFTPC, SGCE, SIRAL2, SLC12A4, SLC14A2, SLC1A1, SLC26A1, SLC30A1, SLC37A1, SMARCB1, SMG7, SMG8, SNCA, SOX30, SOX9, SPATA2, SPATA31C2, SPTLC1, SRSF8, SSBP2, SSRP1, SSX2, SSX2B, STIP1, SZRD1, TACR1, TBC1D8B, TCAP, TCF7L2, TCTN3, TENT5A, TF, THNSL2, TIAM1, TMED7, TMEM40, TMEM50B, TMX1, TRAF1, TRIM2, TRIM23, TRIM31, TRIM8, TRIOBP, TTC19, TTC31, U2AF1, UBAP1, UGCG, UQCC1, UROD, USP9Y, UTY, VGLL1, VPS13B, VPS41, VPS8, VRK3, WNK1, WWTR1, YIPF6, ZNF141, ZNF157, ZP3, ZPR1

Column: 12864_2023_9519_MOESM2_ESM.xlsx-RA-related_genes_in_3_databases-Unnamed_1
Caption: CAD and RA-related genes were obtained from the HPO, OMIM and dbSNP databases (Table. **S2**)  Supplementary Material 2: Table. S2 CAD-related and RA-related genes in 3 disease databases
Genes (1369): A1BG, A2M, ABCB1, ABCC1, ABCC11, ABCG2, ABHD6, ABT1, ACAN, ACD, ACE, ACKR3, ACOT13, ACOXL, ACP1, ACP5, ACTA2, ADA, ADAD1, ADAM10, ADAM15, ADAM17, ADAMTS4, ADAMTS5, ADAMTS9, ADAMTSL2, ADGRG1, ADIPOQ, ADIPOR1, ADM, ADORA2A, ADORA3, ADRB2, ADRB3, ADTRP, AFF1, AFF2, AFF3, AGER, AGXT2, AHNAK2, AHR, AHRR, AHSG, AICDA, AIF1, AIM2, AIRE, AKT1, AKT2, ALB, ALDH5A1, ALKBH5, ALOX15, ALOX5, ALPL, AMH, AMPD1, ANGPT1, ANGPT2, ANGPTL4, ANKRD55, ANO8, ANPEP, ANXA1, ANXA2, ANXA3, APLN, APOA1, APOB, APOE, APOM, AR, ARAP1, ARAP2, AREG, ARG1, ARHGEF3, ARID5B, ARL14, ARL15, ARRB2, ASAH1, ASCC1, ASH2L, ASIC1, ATF2, ATG16L1, ATG5, ATIC, ATM, ATP1A1, ATP4A, ATXN1, ATXN2, AXL, B3GNT2, B4GALT1, BACH2, BAD, BAG6, BAK1, BANK1, BATF, BBC3, BCHE, BCL2, BCL2L1, BCL2L11, BCL6, BGLAP, BHLHE41, BID, BIRC3, BIRC5, BLK, BLOC1S5, BLTP1, BMP2, BMP3, BMP4, BMP5, BMP6, BMX, BPHL, BPI, BRAF, BRD1, BSG, BST1, BST2, BTK, BTLA, BTN1A1, BTN2A1, BTN2A2, BTN3A1, BTN3A2, BTN3A3, BTNL2, C1QA, C1QB, C1QBP, C1QC, C3, C4B, C5, C5AR1, CABIN1, CAGE1, CALCA, CALCRL, CALR, CAP2, CARD8, CARMIL1, CASC3, CASP12, CASP3, CASP5, CASP8, CASR, CASTOR1, CAT, CAV1, CBLN2, CCL11, CCL13, CCL17, CCL18, CCL19, CCL2, CCL20, CCL21, CCL22, CCL23, CCL24, CCL25, CCL3, CCL3L1, CCL4, CCL5, CCL7, CCN1, CCN2, CCN3, CCN4, CCN6, CCR1, CCR2, CCR3, CCR4, CCR5, CCR6, CCR7, CCR9, CCRL2, CD101, CD14, CD163, CD1D, CD2, CD200, CD200R1, CD209, CD226, CD244, CD247, CD27, CD274, CD276, CD28, CD34, CD36, CD38, CD4, CD40, CD40LG, CD44, CD5, CD58, CD6, CD63, CD68, CD69, CD80, CD83, CD84, CD86, CDH11, CDH5, CDK2, CDK4, CDK5RAP2, CDK6, CDKAL1, CDKN1A, CDYL, CEBPB, CEMIP, CEP57, CERS6, CETP, CFH, CFLAR, CFTR, CHAT, CHGA, CHI3L1, CHID1, CHRM3, CHRNA7, CHUK, CIITA, CIP2A, CIRBP, CKLF, CLDN5, CLEC12A, CLEC16A, CLEC4A, CLEC4E, CLEC5A, CLEC7A, CLNK, CLOCK, CLTC, CLU, CLYBL, CMKLR1, CNP, CNR1, CNR2, CNTNAP4, COG6, COL1A1, COL2A1, COMP, COTL1, CP, CPA6, CPAP, CR1, CREB1, CRH, CRP, CRYGD, CSF1, CSF1R, CSF2, CSK, CST3, CST5, CTH, CTHRC1, CTLA4, CTNNB1, CTSB, CTSK, CTSS, CUL1, CX3CL1, CX3CR1, CXCL10, CXCL12, CXCL13, CXCL16, CXCL2, CXCL5, CXCL8, CXCL9, CXCR2, CXCR3, CXCR4, CXCR5, CXCR6, CYBA, CYLD, CYP1A2, CYP2C19, CYP3A5, CYP7B1, DCDC2, DCK, DCLRE1C, DDA1, DDAH1, DDAH2, DDIT3, DDX39B, DDX6, DEFA1, DEFA3, DEK, DERL3, DHCR7, DHFR, DHODH, DHRS3, DKK1, DLL1, DNASE1, DNASE1L3, DNASE2, DNM1L, DNMT3B, DOT1L, DPP4, DRD3, DSP, DTNBP1, DUSP1, DUSP22, DVL2, DYRK1A, E2F2, E2F3, EBAG9, EBI3, ECI2, EDN1, EEF1E1, EFEMP1, EFEMP2, EFNB1, EGF, EGFR, EGR1, EIF4EBP1, ELAVL1, ELMO1, ELOVL2, EMCN, ENG, ENGASE, ENO1, ENOX1, ENPP2, ENTPD1, EOMES, EPAS1, EPO, ERAP2, ERBB2, ERBB3, ERVFRD-1, ESR1, ESR2, ETFA, ETS1, EXOC2, EYA1, EZH2, EZR, F11R, F13A1, F2, F2R, F2RL1, F3, FABP4, FADD, FADS1, FADS2, FADS3, FAM107A, FAM124A, FAM50B, FAM8A1, FAP, FARS2, FAS, FASLG, FCAR, FCGR1A, FCGR2A, FCGR2B, FCGR3A, FCGR3B, FCGRT, FCN1, FCN2, FCN3, FCRL2, FCRL3, FCRL4, FCRLA, FGF2, FGF21, FGF23, FGL1, FKBP5, FLACC1, FLG, FLI1, FLT1, FLT3, FLT3LG, FN1, FNDC5, FOLR2, FOS, FOXC1, FOXF2, FOXJ3, FOXM1, FOXO1, FOXO3, FOXP3, FOXQ1, FPGS, FPR1, FPR2, FSTL1, FTO, FURIN, FZD5, GADD45A, GALNT18, GAS6, GATA3, GATA4, GBA1, GBP5, GC, GCH1, GCM2, GCNT2, GDF11, GDF15, GDF2, GDF5, GFAP, GGH, GGT6, GHRL, GHSR, GLCCI1, GMCL2, GMDS, GMNN, GMPR, GNAQ, GNB3, GP6, GPBAR1, GPI, GPLD1, GPSM3, GPX1, GRHL2, GRM5, GRN, GSDMB, GSK3B, GSN, GSTM1, GSTP1, GSTT1, GTF2I, GUSB, GZMB, H1-1, H1-2, H1-3, H1-4, H1-5, H1-6, H2AC1, H2AC11, H2AC12, H2AC13, H2AC14, H2AC15, H2AC16, H2AC17, H2AC4, H2AC6, H2AC7, H2AC8, H2BC1, H2BC10, H2BC11, H2BC12, H2BC13, H2BC14, H2BC15, H2BC3, H2BC4, H2BC5, H2BC6, H2BC7, H2BC8, H2BC9, H3C1, H3C10, H3C11, H3C12, H3C2, H3C3, H3C4, H3C6, H3C7, H3C8, H4C1, H4C11, H4C12, H4C13, H4C2, H4C3, H4C4, H4C5, H4C6, H4C7, H4C8, H4C9, HAMP, HAS1, HAS2, HAVCR1, HAVCR2, HDAC1, HDAC2, HDAC3, HDAC4, HEXA, HEXB, HFE, HGF, HIF1A, HIP1, HIPK2, HIVEP1, HIVEP3, HK2, HLA-B, HLA-C, HLA-DMA, HLA-DMB, HLA-DOA, HLA-DPB1, HLA-DQA1, HLA-DQA2, HLA-DQB1, HLA-DQB2, HLA-DRA, HLA-DRB1, HLA-DRB4, HLA-E, HLA-G, HMGB1, HMOX1, HNRNPA2B1, HOXD9, HP, HPSE, HRH4, HSD11B2, HSP90AB1, HSP90B1, HSPA1A, HSPA4, HSPA5, HSPA8, HSPB8, HSPD1, HTR2A, HUS1B, IAPP, ICAM1, ICOS, ID2, ID4, IER3, IFI16, IFNA2, IFNG, IFNGR1, IFNGR2, IFNK, IFNL1, IFNL2, IFNLR1, IGF1, IGF1R, IGF2, IGFBP1, IGFBP3, IGFBP5, IHH, IKBKE, IKZF2, IKZF3, IL10, IL10RA, IL11, IL12A, IL12B, IL13, IL13RA1, IL13RA2, IL15, IL15RA, IL16, IL17A, IL17F, IL17RA, IL17RC, IL18, IL18BP, IL18R1, IL18RAP, IL1A, IL1B, IL1R1, IL1RN, IL2, IL20, IL20RB, IL21, IL21R, IL22, IL23A, IL23R, IL24, IL25, IL26, IL27, IL2RA, IL2RB, IL2RG, IL3, IL31, IL32, IL33, IL33R, IL34, IL36A, IL36B, IL37, IL4, IL4R, IL6, IL6R, IL6ST, IL7, IL7R, IL9, IL9R, INHA, INHBA, INPP5B, IRAK1, IRAK2, IRF1, IRF4, IRF5, IRF8, IRF9, IRS1, IRX1, ITCH, ITGA1, ITGA2, ITGA4, ITGA5, ITGA9, ITGAM, ITGAV, ITGAX, ITGB1, ITGB2, ITGB5, ITLN1, ITPA, ITPR2, JAG1, JAK2, JAK3, JAM3, JARID2, JAZF1, JUN, KCNIP4, KCNK5, KCNMA1, KCNQ1, KDM1B, KDR, KHDRBS1, KIAA0319, KIF13A, KIF5A, KIR2DL1, KIR2DL2, KIR2DL3, KIR2DS2, KIR2DS4, KL, KLF12, KLF2, KLRB1, KLRC1, KLRC2, KLRD1, KLRG1, KLRK1, KPNA1, KPNA2, KREMEN1, KRT8, LACC1, LAG3, LAIR1, LAMP3, LBH, LCE3B, LCE3C, LDLR, LEAP2, LECT2, LEP, LEPR, LGALS1, LGALS2, LGALS3, LGALS9, LILRA3, LILRB1, LMO4, LOXL2, LPAR1, LPAR3, LPIN2, LRP1, LRP2, LRP5, LRRK2, LSP1, LST1, LTA, LTB, LTB4R, LTB4R2, LTBR, LVRN, LY86, LYRM4, MACIR, MAF, MAFB, MAK, MALT1, MAP1LC3A, MAP2K4, MAP2K6, MAP2K7, MAP3K2, MAP3K5, MAP3K8, MAPK1, MAPK14, MAPK3, MAPK8, MAPK9, MBD4, MBL2, MBOAT1, MBP, MC2R, MC3R, MC4R, MCL1, MCUR1, MDGA2, MDK, MDM2, MDM4, MECP2, MED1, MEFV, MERTK, MET, MFAP4, MFGE8, MIA, MIA3, MICA, MICB, MIF, MINK1, MITF, MMD, MMEL1, MMP1, MMP13, MMP14, MMP2, MMP3, MMP9, MOB3B, MPG, MPO, MRC1, MRPL17, MRS2, MS4A1, MSH6, MSR1, MSRA, MST1, MSTN, MT-CO2, MTDH, MTF1, MTHFR, MTMR3, MTNR1B, MTOR, MTRR, MUC1, MUC5B, MUC7, MUTYH, MYC, MYD88, MYLIP, MYO9B, N4BP1, NAA25, NADSYN1, NAMPT, NAT2, NCAM1, NCF2, NCF4, NCOR1, NCR1, NCR2, NCR3, NEDD9, NFATC1, NFATC2, NFE2L2, NFKB1, NFKBIA, NFKBIE, NFKBIL1, NGFR, NHLRC1, NIN, NKAPL, NLRC5, NLRP1, NLRP2, NLRP3, NLRP6, NMT1, NOD1, NOD2, NOL7, NONO, NOS2, NOS3, NOX1, NOX4, NPHS1, NPPB, NPPC, NPSR1, NPY, NQO2, NR1D1, NR1H2, NR1H3, NR2C2, NR2F2, NR3C1, NR4A2, NRN1, NRP1, NRP2, NRSN1, NTN1, NUP153, OGG1, OIP5, OLAH, OLFM4, OLIG3, OLR1, OPRM1, OPTN, ORM1, ORM2, OS9, OSCAR, OSM, OSMR, P2RX7, P2RY11, PADI2, PADI3, PADI4, PAK1IP1, PARP1, PCNP, PCSK6, PCSK9, PDCD1, PDCD1LG2, PDCD5, PDE2A, PDE3A, PDGFB, PDIA3, PDPK1, PDPN, PECAM1, PERP, PF4, PFKFB3, PFKL, PGK1, PGLYRP1, PGLYRP2, PHACTR1, PHACTR3, PHF19, PHTF1, PIAS3, PIK3CA, PIK3CD, PIK3CG, PIM2, PIN1, PIP4K2C, PIWIL2, PIWIL4, PKM, PLA2G2A, PLA2G4A, PLA2G7, PLAU, PLAUR, PLB1, PLCL2, PLD4, PLEK, PLTP, PML, PON1, PON2, POU2AF1, POU3F1, PPARG, PPARGC1B, PPBP, PPIL4, PPM1A, PPM1L, PPP1R3G, PRDM1, PRG4, PRKAA1, PRKCB, PRKCD, PRKCH, PRKCQ, PRKCZ, PRKDC, PRL, PRLR, PRMT5, PROC, PROCR, PROK2, PRP4K, PRRC2A, PRSS16, PRSS2, PRTN3, PSMA4, PSMB7, PSMB9, PSME3, PSMG4, PSTPIP1, PTEN, PTGER2, PTGER4, PTGES, PTGS1, PTGS2, PTH, PTH1R, PTK2, PTPN11, PTPN2, PTPN22, PTPRC, PTPRJ, PTPRK, PTPRM, PTPRS, PTX3, PXK, QKI, QPCT, RABEP1, RAC1, RAD51B, RAF1, RAG1, RAG2, RAMP2, RANBP9, RAP1A, RARB, RARRES2, RASGRP1, RASGRP2, RASGRP4, RB1, RBM24, RBP4, RBPJ, RCHY1, REG1A, REL, RELA, RELN, RETN, REV3L, RHOA, RIOK1, RIPK1, RIPOR2, RIT2, RNASE2, RNASEH2B, RNF144B, ROBO1, ROBO3, RORC, RPP14, RPP40, RPS6KA3, RPS6KA4, RPS6KA5, RPTOR, RREB1, RTKN2, RUBCN, RUNX1, S100A11, S100A12, S100A4, S100A8, S100A9, S1PR1, S1PR2, S1PR3, SAA1, SAA2, SALL3, SAP30BP, SCARB1, SCGN, SCUBE2, SDC3, SDC4, SELE, SELENOS, SELP, SEMA3A, SEMA3C, SEMA4A, SEMA4D, SEMA7A, SERPINA1, SERPINB1, SERPINB6, SERPINB9, SERPINE1, SERPINF1, SERPINH1, SFRP5, SFTPA1, SFTPB, SFTPC, SFTPD, SH2B3, SH2D2A, SH3PXD2A, SH3RF1, SIAE, SIGIRR, SIGLEC1, SIGLEC9, SIRT1, SIRT3, SIRT5, SIRT6, SLAMF7, SLC11A1, SLC16A4, SLC17A1, SLC17A2, SLC17A3, SLC17A4, SLC19A1, SLC22A23, SLC22A4, SLC22A5, SLC2A3, SLC30A6, SLC35B3, SLC6A11, SLC7A5, SLC8A3, SLCO1A2, SLCO1B1, SLCO1C1, SLIT3, SLPI, SMAD2, SMAD3, SMAD7, SMIM21, SMO, SMPD1, SMTNL2, SNAI2, SNAPIN, SOCS1, SOD1, SOST, SOX4, SOX5, SPA17, SPAG16, SPARC, SPHK1, SPHK2, SPI1, SPP1, SPRED2, SPRY1, SPRY2, SPSB1, SREBF1, SSR1, STAG1, STAT3, STAT4, STAT5A, STEAP4, STXBP6, SUCNR1, SUMO1, SUMO4, SUOX, SYCP2L, SYK, SYNGR1, SYVN1, TAB2, TAC1, TACR1, TAGAP, TAP1, TAP2, TBC1D7, TBX21, TBX5, TBXT, TCTA, TDP2, TEC, TEK, TERT, TESPA1, TF, TFAP2A, TGFB1, TGFBI, TGFBR2, THBS1, THNSL2, THOP1, TIA1, TIMD4, TIMP1, TIMP3, TIPE2, TIRAP, TLR10, TLR2, TLR3, TLR4, TLR5, TLR7, TLR8, TLR9, TMEM14C, TMEM187, TNC, TNF, TNFAIP3, TNFAIP6, TNFRSF10A, TNFRSF10B, TNFRSF10D, TNFRSF11A, TNFRSF11B, TNFRSF12A, TNFRSF13C, TNFRSF14, TNFRSF17, TNFRSF18, TNFRSF1A, TNFRSF1B, TNFRSF25, TNFRSF4, TNFRSF6B, TNFRSF8, TNFRSF9, TNFSF10, TNFSF11, TNFSF12, TNFSF13, TNFSF13B, TNFSF14, TNFSF15, TNFSF18, TNFSF4, TNFSF8, TNFSF9, TNIP1, TNIP3, TNNI3, TNNT2, TNPO3, TP53, TP53AIP1, TPD52, TPMT, TPSAB1, TPT1, TRAF1, TRAF2, TRAF3IP2, TRAF6, TRAIP, TRB, TREM1, TREM2, TREX1, TRHDE, TRIB1, TRIB2, TRIB3, TRIM3, TRIM32, TRIM38, TRPC1, TRPC5, TRPV1, TSBP1, TSLP, TSPO, TTC38, TUBB2A, TUBB2B, TXNDC11, TXNDC5, TXNRD1, TYK2, TYMS, TYRO3, UBASH3A, UBE2L3, UMAD1, UNC13D, UNC5B, UNC5C, UNG, VAV1, VCAM1, VCL, VCP, VDR, VEGFA, VEGFC, VIM, VIP, VIPR1, VPREB1, VPS37C, VSIG4, VSTM1, VTCN1, VWF, WARS1, WASF3, WDFY4, WNT5A, WNT9A, WRNIP1, XBP1, XCL1, XDH, XIAP, XRCC1, YDJC, YTHDF2, YWHAH, YY1, ZAP70, ZC3H12A, ZC3HC1, ZFP36, ZNF175, ZNF184, ZNF322, ZNF334, ZNF438, ZNF774
